Paper: PMC10949179
Gene lists read by software from the paper's tables and supplementary files (Rummagene). Names were converted to human gene symbols, whatever the organism studied; row order is not kept.

Column: CTS-17-e13772.nxml-TABLE_1-Gene
Genes (11): CYP2B6, CYP2C19, CYP2C9, CYP2D6, CYP3A5, DPYD, NUDT15, PRB1, SLCO1B1, TPMT, VKORC1

Column: CTS-17-e13772.nxml-TABLE_2-Genes
Genes (9): CYP2B6, CYP2C19, CYP2C9, CYP2D6, CYP3A5, NUDT15, SLCO1B1, TPMT, VKORC1
